Gene lists read by software from the paper's tables and supplementary files (Rummagene). Names were converted to human gene symbols, whatever the organism studied; row order is not kept.

Genes (47): KRT8, RHOBTB3, PAGE4, SYDE1, NIBAN2, ST3GAL4, PGF, IFI6, GDF15, SNRNP70, DLG5, BMP1, GAA, MAFF, HBG2, CSF3R, CGB2, MMP11, FBLN1, CHPF, SLC43A2, KRT19, HTRA1, EVA1B, GADD45G, QSOX1, PEG10, KRT18, EPS8L2, PRKCZ, SDC1, MAFK, FSTL3, FOXO4, CTDSP1, PHLDA2, CDKN1C, CAPN6, SLC16A3, HEXB, GRN, CLIC3, ADAMTSL4, IGF2, SLC2A1, SERPINE2, SEMA7A
Column: v1.xml-Table_2-Gene_Symbol

Paper: PMC3978120
